Gene lists read by software from the paper's tables and supplementary files (Rummagene). Names were converted to human gene symbols, whatever the organism studied; row order is not kept.

Genes (79): ADRA1D AGAP4 ALPG ATIC BPTF CAMSAP1 CCDC28B CCDC74B CCM2 CD24 CDC123 CFAP74 CHKB CIB2 CLDN14 CLK3 CPNE1 CSNK2A1 DCAF16 DDT DEF8 DHFR DNAJC24 DUSP22 DUSP26 EIF3H ELP3 FARSA FOXP4 GALNT4 GOLGA6B H4C14 IGFL3 KIT LETM1 NAP1L4 NAT9 NBPF14 NUBP1 PARP2 PDGFRA PDPR PI15 PMS2 POLR2F POU5F1B PPP1R7 RAB5A RBM45 RPL10L RPL17 RPL34 RPL9 RTF1 SAFB SEMA4D SNRPC SPCS3 SSRP1 SYT15 TBC1D22B TBC1D3B TBC1D5 THAP7 THOC3 TMEM185B TMPRSS3 TNFSF15 TOMM22 TRIM56 TSSC4 WRN XRCC6 YIF1A ZNF20 ZNF511 ZNF577 ZNG1E ZNHIT3
Column: NIHMS510334-supplement-4.xls-trans-eQTLs-gene_name

Genes (972): AAAS AAR2 ABCA5 ABCC5 ABCF2 ACAD8 ACAP2 ACBD5 ACOT8 ACOX3 ACTR1B ACVR1B ADAM17 ADARB2 ADCY1 ADCY2 ADD1 ADIRF ADSL ADSS2 AGPAT5 AHCY AKAP10 AKIP1 AKR7A2 AKTIP ALDH4A1 ALDH5A1 ALG2 ALPP AMPD3 AMPH AMZ2 ANKRA2 ANKRD33 ANKRD37 ANKRD40CL ANXA2R AP2A2 AP5S1 AP5Z1 APOLD1 APOM ARHGAP19 ARHGAP45 ARHGEF15 ARHGEF3 ARHGEF39 ARL2BP ARPC2 ARRDC2 ASB6 ASCC1 ASNSD1 ASPHD2 ATAD2 ATE1 ATF2 ATF5 ATF6 ATF6B ATG10 ATG101 ATG3 ATG5 ATMIN ATP5PD ATP5PF ATP6V1G1 ATRN AUTS2 B3GALT4 B4GALT1 B4GALT2 BABAM1 BAMBI BARD1 BAZ2B BCAS1 BCKDK BCL3 BEGAIN BEND4 BGLAP BHLHE41 BLK BNIP2 BNIP3 BNIP5 BOD1 BPGM BPHL BPTF BRD10 BRD3 BRPF3 BRSK1 BSND BTG1 BTNL2 BUB3 C11orf16 C1orf162 C1orf50 C21orf58 C2orf42 C5orf24 C6orf136 C8orf76 C9orf78 CALM3 CALU CARD19 CARS1 CASP10 CASP2 CASP8 CBLN3 CBR1 CCDC106 CCDC126 CCDC136 CCDC174 CCDC61 CCDC69 CCDC71 CCDC85B CCL3 CCNC CCND2 CCNYL1 CCR10 CCT4 CD19 CD300A CD44 CD86 CDC14B CDCP1 CDH26 CDK12 CDKL3 CDKN2D CDT1 CEBPB CENPN CEP44 CEP55 CEP57 CERK CFAP20 CFAP44 CHAC1 CHAMP1 CHCHD5 CHMP6 CIPC CKAP5 CLCF1 CLDN23 CLEC4C CLIC4 CLIP2 CMPK2 CNDP2 CNKSR3 CNOT3 CNOT6 CNPPD1 COCH COG1 COL5A1 COMMD10 COMMD5 COMMD8 COPS3 COQ6 COX20 COX4I1 COXFA4 CREB3 CREBRF CRIP3 CRIPT CSNK1D CSNK1G2 CTDSP1 CTNNBL1 CTSB CTSF CUEDC2 CUL1 CYB5R2 CYC1 CYREN D2HGDH DCBLD1 DCTN3 DCXR DDX19A DDX20 DENND6A DGCR6 DHCR24 DHFR DHRS4 DHX33 DHX34 DHX58 DIAPH3 DIMT1 DIS3 DIS3L2 DMAC2 DNAAF19 DNAJA3 DNAJC4 DNHD1 DNTTIP1 DOCK2 DPF1 DPYD DSTYK DTL DUSP1 DUSP10 DUSP23 DUSP28 DVL2 DYNC1H1 E4F1 EARS2 ECE2 EED EEF1B2 EFHD2 EFTUD2 EHMT2 EIF2S2 EIF3L EIF4A3 EIF4H EIF6 ELAC2 EMC7 ENDOG ENO1 ENOPH1 ENPP4 ENPP5 ENY2 EPB41L5 EPHX4 ERBB4 ERI2 ERLIN2 ESPL1 ETV4 EXOC1 EXOSC3 F13A1 FAABTP FAM107B FAM117A FAM209B FAM221A FAM81A FAM81B FBLIM1 FBLN5 FBXL16 FBXO11 FBXO34 FCRL4 FCRLA FHL3 FKBP11 FKBP2 FLVCR1 FMNL3 FOSB FOXM1 FOXN3 FOXRED1 FRYL FSTL3 FUOM FUT7 FXN FXR1 FXYD2 FYCO1 FZR1 GABARAPL1 GABBR1 GADD45B GAK GALNT6 GARIN5A GAS2L3 GATM GCC1 GEMIN6 GFOD1 GGA1 GGPS1 GHITM GIGYF2 GIMAP8 GINS2 GLCCI1 GLDC GLMP GLRX5 GLUD1 GM2A GMDS GNB2 GNG2 GNG5 GNPDA1 GOLGA6B GOLM1 GOLPH3 GORAB GPC5 GPI GPM6A GPR15 GPR153 GPR179 GPR55 GPR68 GPRC5C GRAMD4 GSE1 GSK3B GSTM2 GTF2E2 GTF2H4 GTF2H5 GUCY1B1 H3-3B H3C11 HAGH HAT1 HBEGF HDAC2 HDHD5 HEBP1 HECTD3 HELZ HERC3 HERC4 HEY2 HJURP HLTF HMGCS1 HNF4G HNRNPC HNRNPK HOOK1 HPDL HPF1 HTR2A HUS1B ICA1 IFFO1 IFI6 IFIT1 IFT122 IFT81 IL10RA IL10RB IL11RA IL21R IL27RA IMPDH1 INF2 ING4 INPP4B INTS9 IPO8 IQGAP3 IRF4 IRF8 IRS2 ITFG2 ITGA4 ITGB3BP ITGB7 ITPR3 IWS1 IZUMO4 JAG1 JMJD6 JUND KANK4 KATNAL2 KBTBD4 KCNH8 KCNN4 KCTD17 KDELR2 KDELR3 KDM4C KIAA0513 KIF1B KIF26B KIFC1 KLF10 KLK1 KLK2 KMO KMT2C KYNU L3MBTL3 LAMA5 LAMC1 LCTL LDLRAP1 LEAP2 LILRB1 LILRB4 LMTK2 LRR1 LRRK1 LRRK2 LSM14A LSM3 LST1 LTB LYLDT1 M6PR MACROH2A1 MAFF MAFG MAP1B MAP1LC3C MAP3K11 MAP4K5 MAPK12 MAPK9 MAPKAPK2 MASTL MATN1 MBD3 MBNL2 MBTPS1 MCM7 MCUB MED13L MED28 MED4 MED9 MEI1 MFGE8 MFNG MGAT1 MGAT5B MICU2 MIGA2 MIIP MIPEP MKNK2 MLEC MLYCD MNDA MOB1A MOCS3 MOGS MON2 MORC2 MORN4 MOXD1 MPI MPST MPZL3 MRFAP1L1 MRPL17 MRPL18 MRPL47 MRPS35 MRPS6 MTFP1 MTMR12 MTMR3 MTSS1 MX2 MXRA7 MYBPC2 MYL6 MYO9B NAA38 NAALADL1 NADSYN1 NAMPT NAP1L1 NARS2 NAT10 NAT14 NCAPG2 NCF4 NCR3 NDRG2 NDST1 NDUFA10 NDUFA9 NDUFAB1 NDUFAF6 NDUFB1 NDUFS7 NEDD9 NELFA NEO1 NETO2 NFKBIB NHERF1 NHLRC2 NHLRC3 NHP2 NINJ1 NIPSNAP2 NLN NLRC5 NLRP2 NLRP7 NLRX1 NME1 NME7 NOAZFP NOL10 NOL12 NOL3 NOP16 NPRL3 NR2C2 NR3C1 NRG4 NSA2 NT5DC3 NUDT1 NUP54 NUP62 NUTF2 OGFOD1 OPLAH OR11L1 OR52A5 OSBPL7 OSGIN2 OSR2 OSTM1 P2RX5 P2RX7 PAG1 PAK1 PALLD PANK3 PARP4 PAXIP1 PCGF5 PCGF6 PCK2 PCNA PCNX2 PCSK7 PCYT2 PDCD4 PDGFA PDGFRB PDLIM7 PDS5A PDS5B PEA15 PECAM1 PFAS PFDN4 PFDN6 PGAP6 PHC1 PHGDH PHTF1 PI4K2A PIF1 PIGB PIGN PIGX PIK3CB PIK3CG PIM1 PIP5K1C PITPNA PITX1 PKP4 PLCD1 PLCL2 PLXNA1 PM20D2 PNPLA6 POGZ POLE3 POLG POLQ POLR1D POLR2C POLR2F POLR2H POLR2K POLR3GL POLRMT POU3F1 POU5F1B PPA1 PPDPF PPM1F PPP1R2 PPP1R21 PPP2CA PPP2CB PPP3R1 PPP6R1 PRDX5 PRKD2 PRKD3 PRMT6 PRPF6 PRR13 PRR18 PRRX1 PRXL2C PSMA6 PSMB4 PSMB8 PSMB9 PSMC1 PSMD5 PSORS1C1 PSPC1 PTTG1IP PUS10 PVRIG PXMP4 PYCR2 R3HCC1L RAB11B RAB13 RAB40B RAB42 RAB6B RABL2B RAC2 RAD51AP1 RALY RARS1 RBM12B RBM17 RBPJ RCSD1 RDH5 REST RFX5 RHOBTB2 RHOQ RIGI RIPK1 RIPK3 RIPK4 RMND5B RNF10 RNF13 RNF135 RNF144A RNF213 RNF40 RNFT2 RNPEP RNPS1 RPL13A RPL18A RPL41 RPRD1A RPS16 RPS2 RPS27 RPS6 RPS6KA2 RPS6KL1 RPUSD2 RRAGA RRAGD RRN3 RSPH3 RSRC1 RTEL1 RTF1 RTL5 RTN4IP1 RUVBL2 RXRA RXRB S100A10 S100A2 SAAL1 SACS SALL2 SAMD14 SAPCD1 SARNP SCAMP4 SCD SDAD1 SDR39U1 SEC22B SEC61A2 SELENOI SEMA4D SENP2 SFRP1 SGSH SGTA SH2B1 SH2D4A SH3GL1 SHISA5 SHLD2 SIKE1 SIN3B SIRT5 SKA1 SKI SKIC2 SKP2 SLC11A2 SLC16A3 SLC16A7 SLC25A15 SLC2A11 SLC2A4RG SLC2A5 SLC35B1 SLC35B3 SLC38A1 SLC41A1 SLC45A3 SLC5A3 SLC6A16 SLF2 SLFN12 SLFN13 SMARCAD1 SMC2 SMG6 SMIM3 SMIM7 SMO SMPDL3B SMTN SNAPC1 SNTB1 SNTB2 SNX13 SNX17 SNX25 SOCS1 SOCS4 SOX18 SOX4 SP5 SP6 SPAG1 SPATA18 SPATA31G1 SPG21 SPOCD1 SQSTM1 SRP14 SRSF6 SRXN1 SSU72 STAP1 STAU2 STK35 STT3B STX18 STX8 STXBP2 SULT1A4 SUMF1 SUMO2 SUOX SUPT4H1 SUSD3 SUSD6 SWAP70 SYNGR1 SYNJ1 SYT3 SYVN1 TACSTD2 TAFA4 TAP1 TAP2 TAPBP TARBP1 TARS2 TATDN2 TBC1D5 TBPL1 TC2N TCF4 TFAP4 TFDP1 TGM7 THG1L THNSL1 THOP1 TIAL1 TIMM22 TIMM23 TINCR TIPE2 TJP2 TLCD5 TLN1 TMEM128 TMEM145 TMEM160 TMEM17 TMEM186 TMEM200A TMEM209 TMEM260 TMEM50A TMEM50B TMEM68 TMEM9 TMEM97 TMPRSS15 TMTC4 TNC TNF TNFSF4 TNK2 TNPO3 TNRC6A TOPBP1 TOR1AIP1 TOR1AIP2 TOX4 TPD52L2 TPGS1 TPP2 TRAPPC12 TRAPPC2L TREML2 TRIM23 TRIM26 TRIM8 TRIM9 TRIR TRMT10B TSPAN5 TSPOAP1 TTC27 TTC33 TTC5 TUBB3 TULP4 TXK TXNRD2 TYK2 TYSND1 UBA3 UBA5 UBE3D UBE4B UBIAD1 UBN1 UBXN10 UBXN4 UGT2B17 UHRF1 UMPS UNC13D USE1 USP40 USP42 UTP18 UVSSA VAMP1 VASP VAV2 VCF1 VDAC1 VMA12 VOPP1 VPS13A VPS26A VPS37C VPS37D VTI1B WAC WASHC3 WDR12 WDR18 WDR24 WDR25 WDR46 WDR48 WDR5 WDR53 WFS1 WNT2B WRNIP1 WSB2 WWOX XAF1 XPO5 YEATS4 YES1 YJU2B YTHDC2 YWHAE ZBED2 ZBTB10 ZBTB38 ZBTB49 ZBTB9 ZC3H8 ZCCHC14 ZCCHC17 ZCRB1 ZDHHC6 ZKSCAN4 ZNF174 ZNF24 ZNF248 ZNF285 ZNF326 ZNF347 ZNF358 ZNF398 ZNF416 ZNF426 ZNF432 ZNF442 ZNF480 ZNF484 ZNF511 ZNF526 ZNF532 ZNF552 ZNF566 ZNF581 ZNF616 ZNF618 ZNF644 ZNF660 ZNF672 ZNF684 ZNF692 ZNF695 ZNF766 ZNF79 ZNF839 ZNHIT1 ZNHIT6 ZNRD2 ZSCAN5A ZWILCH ZZZ3
Column: NIHMS510334-supplement-5.xls-deQTL-cis-list-gene_name

Genes (623): AAMDC AARS2 ABCA3 ABCA6 ABHD3 ACAD11 ACER3 ACKR1 ACOT7 ACP5 ACTR2 ACTR5 ADARB2 ADISSP ADNP ADRA2B ADTRP AEN AGGF1 AGL AGMAT AGO1 AGO4 AKAP11 AKAP8L AKR1D1 AKT1 ALDH4A1 ALG2 ALKBH4 ALKBH6 ALKBH8 AMFR ANK1 ANKRD37 ANKRD54 ANP32B ANTXR2 APEX1 APH1A API5 APOL2 ARF5 ARHGAP15 ARHGAP35 ARL2BP ARL5A ARL8B ARMC1 ARMCX6 ASAH2B ASB1 ASNS ASXL1 ATG2A ATG7 ATP5F1D ATP5MG ATP5MK ATP6V1A ATP6V1D ATP6V1H ATP8B4 ATRN ATXN2L BCL2L10 BCL3 BFSP2 BICRA BLVRA BMP2K BYSL C3orf38 C5orf15 CALCRL CALR CASC3 CASP9 CAV1 CBY1 CCDC125 CCDC14 CCDC50 CCNC CCT6A CCT6B CD24 CD300LG CD79A CDC23 CDC40 CDK2 CDKN1B CENPQ CHI3L2 CHRAC1 CHRNA5 CHTF8 CIB2 CIC CIMIP5 CLBA1 CLCN7 CLDND1 CLK3 CLN8 CNFN CNMD CNPPD1 COG2 COL2A1 COL4A2 COPRS COX6A1 COX7A2 CPA4 CPEB2 CRLS1 CRYGS CTBP1 CTNNBL1 CUTA CYP2W1 CZIB DAZAP1 DAZAP2 DBR1 DCAF7 DCBLD2 DCLK1 DCPH1 DCTN1 DCTN4 DCTN5 DCUN1D2 DDX21 DDX59 DEF8 DEGS1 DELE1 DENND1A DESI2 DHCR7 DHDDS DHX33 DIAPH1 DNAJB2 DNAJC12 DPM1 DSCAM DSE DUS1L DUSP1 DUSP11 E2F4 E2F5 ECE2 EED EI24 EIF2B1 EIF3C EIF3L EIF4EBP2 EMC9 EPHX4 EPSTI1 ERCC6L ESRRA ETS2 ETV6 EXO1 EXOC1 EXOSC3 EXOSC4 EXTL3 F5 FADS1 FAM110A FAM133B FAM219B FAM222B FAM90A1 FASTK FASTKD1 FBXL6 FBXO33 FBXO43 FBXW5 FIRRM FLVCR2 FMNL3 GAK GALM GAMT GATC GDAP1 GFM2 GHDC GLDC GNB2 GNB5 GNG2 GNPTG GOLPH3 GORASP1 GP6 GPBP1 GPHN GPM6A GPNMB GPR63 GRPEL1 GSPT2 GTF3C5 GTPBP8 GUCY1A1 H3-3B HCFC2 HDDC3 HECA HECTD2 HEMK2 HERPUD1 HEXD HIC1 HIPK3 HJURP HNRNPH2 HNRNPK HNRNPM HSBP1 HSD17B6 HSF5 HSH2D HTR2A ICA1 IFI27L1 IFI27L2 IFI35 IFI44 IFIT2 IFNA2 IFT57 IGSF8 IL13RA1 IL18 IL27RA INPP5J INTS5 ITGA4 ITGB1BP1 JMJD4 KANK2 KAT8 KCTD18 KIF11 KIFAP3 KLF8 KLHDC3 KLRK1 KPNA2 KPNB1 KRTCAP3 L3MBTL1 LAS1L LEMD3 LIPG LMO3 LRRC1 LRRC28 LRRN2 LRSAM1 LSM2 LTO1 LUC7L3 LY9 MAFF MAP4K3 MARK3 MBOAT2 MCM3AP MCM7 MCOLN2 MCPH1 MDGA1 MED15 MED22 METTL25B METTL2A MFAP1 MFSD2A MIB1 MIMS1 MNAT1 MPC1 MPDU1 MRM2 MRPL12 MRPL30 MRPL38 MRPL55 MRPS30 MRPS7 MTBP MTDH MTRES1 MTRFR MTURN MUTYH MXD4 MYB MYC MYH3 MYL2 NAA38 NACA NDE1 NDUFAF6 NF2 NFKBID NFKBIZ NIN NKIRAS2 NLRP2 NME3 NME4 NME8 NOD2 NOP53 NOP56 NPM3 NR1H2 NRIP2 NSD1 NSD2 NSF NSG2 NSMCE3 NSMF NT5DC2 NTAQ1 NTMT1 NUBP1 NUDT15 NUDT18 NUDT4B NUMA1 NUP214 NUP37 OAF OCIAD2 ODC1 OPLAH OPRK1 OR8H3 OSBPL6 OXTR P2RY10 PAFAH1B3 PANK2 PAQR6 PARP1 PAXX PCBP2 PDE12 PDGFRA PEA15 PEBP1 PGLS PHACTR2 PHC3 PHF1 PHF10 PHKA1 PIAS1 PIGX PIP4K2A PIR PJA1 PLAGL1 PLAU PLCG1 PLCL2 PLEKHF1 PLK1 PLOD3 PLSCR1 PNRC2 POGLUT1 POLA1 POLR2A POLR2F POLR2I POLR3H POP4 PPEF1 PPFIBP2 PPIE PPIL2 PPP1CA PPP1R14A PPP1R14B PPP1R3F PPP2R1B PPP2R5C PPP3R1 PPP6R1 PRADC1 PRKAG1 PRKCD PRKX PRMT2 PRR3 PRR5 PSMD13 PTK2 PTPN23 PUM3 PYROXD2 QNG1 QRSL1 RAB11FIP2 RAB11FIP3 RAB40C RALGPS1 RAPGEF4 RARRES2 RDH14 RECQL4 RESF1 RFC1 RFNG RGS12 RHBDD2 RHOC RHOT1 RIC8A RIPK2 RMND1 RMND5B RNASEH2C RNF111 RNF115 RNF207 RNF213 RNF8 RNPEP RO60 RPL22 RPL27A RPN1 RPS13 RPS19BP1 RPS21 RPS29 RRM1 RUMY4 RUNX3 RWDD2A RYBP S100A1 SAE1 SAMD7 SAMM50 SAPCD1 SASS6 SELENOO SERPING1 SERTAD3 SETBP1 SETX SF3A2 SFT2D1 SH2B3 SH2D4A SH3BP1 SIGIRR SIPA1L1 SKP2 SLC24A1 SLC25A17 SLC25A23 SLC25A35 SLC25A44 SLC33A2 SLC35D4 SLC35E3 SLC38A5 SLC45A4 SLC50A1 SLC66A3 SLC6A9 SLC7A6OS SLFN13 SLK SMAD3 SMG7 SMIM3 SMNDC1 SMS SNAP23 SNRNP48 SNRPA1 SNRPG SOWAHC SOX9 SPATA31G1 SPEM2 SPOUT1 SPRED2 SRP72 SSH2 SSU72 STAG3 STAT2 STAT5B STK39 STN1 STOM STX10 STX18 SURF1 SURF2 TAF1L TANGO2 TAOK1 TBP TC2N TCTA TENT5C TERF2 TGM7 TGS1 THOC3 THOC5 TIFA TIGD2 TM2D3 TMED2 TMEM101 TMEM106C TMEM126A TMEM164 TMEM177 TMEM217 TMEM267 TMEM45A TMEM80 TMX3 TNFRSF1A TNFRSF1B TOB2 TOP1 TP63 TPM2 TPX2 TRAPPC11 TRIM27 TRIM31 TRIM38 TRIM41 TRIML1 TRNAU1AP TRO TSLIG3C TSPYL4 TSR2 TTC14 TTC5 TUBGCP2 TUFM TUT4 TYSND1 UAP1 UBA2 UBAP1 UBE2E2 UBE4B UBLCP1 UCHL3 UFC1 UFL1 UGT2B7 UNC5C UPF3A UVRAG VNN2 VOPP1 VPS8 WDR26 WDR4 WIPF2 XPNPEP2 XPO6 YBX1 YES1 ZBTB20 ZC3H15 ZC3HC1 ZC4H2 ZCCHC14 ZKSCAN7 ZMYM1 ZMYM3 ZNF148 ZNF18 ZNF20 ZNF217 ZNF304 ZNF341 ZNF343 ZNF416 ZNF419 ZNF431 ZNF439 ZNF513 ZNF579 ZNF593 ZNF641 ZNF682 ZNF740 ZNF772 ZNF805
Column: NIHMS510334-supplement-6.xls-deQTL-trans-list_xls-gene_name

Genes (6): DMAC2 GATM ITFG2 OR11L1 RSRC1 VPS37D
Column: NIHMS510334-supplement-2.docx-1-Gene; NIHMS510334-supplement-2.docx-2-Genes

Paper: PMC3933266
